Source: Rummagene, which extracts columns of genes from supplementary tables. Genes are given as human symbols even where the study used another organism, and not in the table's order.

Genes (5): CYP3A5, GNB3, NOS2, NOS3, PTGIS
Column: ijms-22-04033.nxml--Predicted_Targets
Caption: PPROM and/or PTB (infertility, thrombophilia, susceptibility to obesity, and hypertension) (Table 9, Table 10, **Table 11**)  A list of predicted targets of microRNAs dysregulated in the peripheral white blood cells of women with a history of PPROM/PTB in relation to susceptibility to hypertension, using the miRWalk2.0 database (data available in OMIM disorders)OMIM disorders-ECE1, PTGISCYP3A5NOS3NOS2GNB3ATP1B1, NOS3PTGIS

Paper: PMC8070839
